Paper: PMC2367546
Gene lists read by software from the paper's tables and supplementary files (Rummagene). Names were converted to human gene symbols, whatever the organism studied; row order is not kept.

Column: 1753-6561-1-S1-S17.nxml--Candidate_gene
Caption: Table **1**  Association between SNPs and RAHAVCRICTLA4CARD15Chr 5IL3SUMO4MAP3K7IP2MIFTNFRFF1bDLG5SLC22A4PADI4IL4RUNX1PTPN22
Genes (12): IL4, SLC22A4, CTLA4, RUNX1, PTPN22, NOD2, IL3, DLG5, PADI4, TAB2, SUMO4, MIF
